Paper: PMC9025381
Gene lists read by software from the paper's tables and supplementary files (Rummagene). Names were converted to human gene symbols, whatever the organism studied; row order is not kept.

Column: ijms-23-04338.nxml--Abbreviation
Caption: protein molecular weight can elucidate this filtration organ’s role in their signature over time. **Table 2**  The molecular weight of plasma proteins that are affected with ageCDH13APLNOCN(BGLAP)GHRHOXTCSF2TIMP2GDF11eNAMPTTHBS4RETIGDCC4
Genes (17): ADAMTS5, ARFIP2, B2M, CCL11, CCL19, CCL2, CHRDL1, CTSV, EFEMP1, GDF15, HP, MLN, MMP12, NPPB, PTN, SCARF2, SOST

Column: ijms-23-04338.nxml--Abbreviation_1
Genes (10): APLN, CDH13, CSF2, GDF11, GHRH, IGDCC4, OXT, RET, THBS4, TIMP2
